Source: Rummagene, which extracts columns of genes from supplementary tables. Genes are given as human symbols even where the study used another organism, and not in the table's order.

Genes (17): BCR, CD160, CD209, CD244, CD247, CD320, CD36, CD37, CD40, CD48, CD70, CD83, CD84, CD93, IDO1, IDO2, IL17RA
Column: cancers-13-05984.nxml--Gene
Caption: genes, were frequently harbored by amplification in lung metastases and partially in liver ones (**Table 3**)  Chromosomal regions including immune cell markers affected by amplification in melanoma metastasesMean CNCD160CD40CD83CD172CD1A-ECD48CD84CD244CD247IDO1IDO2BCRIL17RCD36CD37CD70CD93CD209CD320

Paper: PMC8657127
